Paper: PMC5407828
Source: Rummagene, which extracts columns of genes from supplementary tables. Genes are given as human symbols even where the study used another organism, and not in the table's order.

Column: pone.0175744.s003.csv--ens_gene
Caption: upregulated and other transcript(s) that are significantly downregulated, a phenomenon we coin “isoform divergence” (**S3 Table**)  Isoform diverging genes.The 289 transcripts that demonstrate isoform divergence, in that at least one isoform of a gene is downregulated and at least one isoform of the same gene is upregulated. The column names are identical to those in S1 Table. There are one additional column: effect of zika infection, corresponding to the log 2 fold-change in expression levels in zika infected samples compared to mock infected samples.(CSV)  Click here for additional data file
Genes (106): ACAD8, ADNP, AQR, ARHGAP21, ATP2A2, ATPAF1, BAIAP2, BRAT1, BRD4, CCDC14, CCNL2, CDH11, CDK11A, CEP43, CHD2, CHRNA7, CNIH4, COL11A1, CREBZF, CTNNA2, CYTH2, DCLK1, DMD, DNAJC18, EDRF1, ELP2, EWSR1, FGFR1, FMNL3, FUS, FYRD1, GPI, GSPT1, HDAC7, HDLBP, HECW2, HNRNPDL, HNRNPH1, HNRNPH3, HNRNPM, HSPA4, HSPH1, IFRD1, ITSN1, KALRN, KLC1, LARS1, LMNA, MACF1, MAP4K4, MAPK8, MATR3, MCCC2, MSL1, NELFCD, NKTR, NRCAM, NTRK2, PHF21A, PLEKHG4B, PPP2R5E, PPP4R3B, PPP6R3, PSMB7, PSMD11, PSMD6, PSMF1, PSPC1, PTCH1, PTP4A2, QKI, RBM25, RBM39, RCN2, RNF146, RPL10A, RPL3, RUVBL1, SAR1A, SCAF4, SENP6, SEPTIN2, SMARCC2, SNX1, SREK1, SRSF3, STAG1, TBCD, TFDP2, TIA1, TIMM50, TM2D3, TRIP12, TTC17, TTC3, U2SURP, USP7, VAPB, VAV2, VIRMA, VLDLR, VTI1A, WTAP, XRCC5, ZNF638, ZXDC

Column: pone.0175744.s003.csv--ext_gene
Genes (106): ACAD8, ADNP, AQR, ARHGAP21, ATP2A2, ATPAF1, BAIAP2, BRAT1, BRD4, CCDC14, CCNL2, CDH11, CDK11A, CEP43, CHD2, CHRNA7, CNIH4, COL11A1, CREBZF, CTNNA2, CYTH2, DCLK1, DMD, DNAJC18, EDRF1, ELP2, EWSR1, FGFR1, FMNL3, FUS, FYRD1, GPI, GSPT1, HDAC7, HDLBP, HECW2, HNRNPDL, HNRNPH1, HNRNPH3, HNRNPM, HSPA4, HSPH1, IFRD1, ITSN1, KALRN, KLC1, LARS1, LMNA, MACF1, MAP4K4, MAPK8, MATR3, MCCC2, MSL1, NELFCD, NKTR, NRCAM, NTRK2, PHF21A, PLEKHG4B, PPP2R5E, PPP4R3B, PPP6R3, PRRC2A, PSMB7, PSMD11, PSMD6, PSMF1, PSPC1, PTCH1, PTP4A2, QKI, RBM25, RBM39, RCN2, RNF146, RPL10A, RPL3, RUVBL1, SAR1A, SCAF4, SENP6, SMARCC2, SNX1, SREK1, SRSF3, STAG1, TBCD, TFDP2, TIA1, TIMM50, TM2D3, TRIP12, TTC17, TTC3, U2SURP, USP7, VAPB, VAV2, VIRMA, VLDLR, VTI1A, WTAP, XRCC5, ZNF638, ZXDC
